Paper: PMC10111190
Source: Rummagene, which extracts columns of genes from supplementary tables. Genes are given as human symbols even where the study used another organism, and not in the table's order.

Column: fgene-14-1106724.nxml--Symbol
Caption: showed the differential expression of genes at a set threshold in Figure 9B; see **Table 3**  DEGs between high‐ and low-risk groupsC12orf73RUFY2POM121CUMAD1DDX3XLIX1LSOCS7KMT2BCLIC1CCL5PCMTD2TMEM8ADNASE1IL1RNSPIRE2CEBPZOSC16orf13TM9SF2NUDT3DDAH2TSPAN1TECPR1ZNF316PHACTR4ACACAUBQLN1CNOT6PBX2DCP1ALEPROTSDHDSNX9HLA-DPB1NEU1PI3MARCKSEEF2KGDI1DSC2ACAP2ATP1B1PIK3C2BCOX7BCSNK2BSCAF8SNHG5FAM84APPP1R10AKT1S1CD24RBCK1ZSWIM8FHL2HNRNPUL2TCP1IGHG4LBHSMEK2COL5A2MORF4L1SGK223ANKRD17IGHV4-39BAG6RN7SL2GSDMBDIAPH1IL13RA1TNS4EMP2TXNIPLLGL2ASPHQSOX1NARSCSNK1ETMC5SF3B1IGLV2-14BRD2TUG1SPINT1IGHMNEAT1REG4IGHG1
Genes (78): HLA-DPB1, COX7B, PHACTR4, DCP1A, SOCS7, SNX9, PIK3C2B, LEPROT, PGAP6, PCMTD2, PPP4R3B, TSPAN1, EEF2K, SPIRE2, POM121C, PBX2, ACAP2, DSC2, LLGL2, METTL26, BAG6, CSNK2B, IL13RA1, CNOT6, BRD2, ATP1B1, DIAPH1, LIX1L, UQCC6, GDI1, UBQLN1, HNRNPUL2, RBCK1, SCAF8, SF3B1, DNASE1, DDAH2, MARCKS, AKT1S1, QSOX1, ZNF316, TCP1, LBH, TUG1, ACACA, TECPR1, TMC5, CEBPZOS, NARS1, MORF4L1, TXNIP, ANKRD17, NEU1, CLIC1, EMP2, ZSWIM8, GSDMB, SDHD, TM9SF2, CD24, IL1RN, TNS4, UMAD1, FHL2, COL5A2, NUDT3, LRATD1, PRAG1, ASPH, KMT2B, PPP1R10, RUFY2, SPINT1, PI3, REG4, DDX3X, CSNK1E, CCL5
